Paper: PMC13729091
Source: Rummagene, which extracts columns of genes from supplementary tables. Genes are given as human symbols even where the study used another organism, and not in the table's order.

Column: v1.xml-TABLE_1-Gene
Genes (10): ACAD8 C7 DES EGF FAM149B1 GATA2 ING1 MYBPC3 NPHP3 SERPINA1
